Paper: PMC8896345 (part 1 of 2)
Gene lists read by software from the paper's tables and supplementary files (Rummagene). Names were converted to human gene symbols, whatever the organism studied; row order is not kept.

Column: Table_2.xlsx-OVCAR3_CYT_SS-Gene_names
Caption: Click here for additional data file
Genes (21): SNRPD2, B2M, HSPH1, HIBADH, WDR44, MRPL28, NT5DC1, CELF1, TBC1D5, LSS, NEK7, POLR1C, MEMO1, NUDT19, PLEKHF2, STUB1, NUCB2, PSIP1, HBA1, EEA1, GLB1

Column: Table_2.xlsx-OVCAR3_NE_SS-Gene_names
Caption: Click here for additional data file
Genes (60): SDF2, LBR, CSDE1, MNAT1, CALD1, CSNK2A2, LUC7L2, ATP5MF, TRAM1, NAP1L1, LARP1, EXOC4, DNAJC13, CORO1C, CROCC, AVEN, AGO2, KIF20A, ATR, LARP4, POLR1E, NTHL1, SMARCC1, CWF19L1, LSM14A, ORC4, NME2, PACSIN3, ANP32A, DNAJB11, ERC1, ARHGAP29, EIF2S2, TM9SF4, PELO, STRAP, THOC1, FMR1, CS, PRDX6, TWF1, EML3, AIMP1, SLAIN2, NONO, SUPV3L1, MRE11, SBDS, POLE3, ITPR2, NELFA, TM7SF2, PCDH15, NOC3L, CENPB, PPP1R8, RPA2, ARPC1B, LSAMP, NCAPD3

Column: Table_2.xlsx-SKOV3_NE_SS-Gene_names
Caption: Click here for additional data file
Genes (281): MED23, EIF4G2, MT-ND5, CWC27, API5, IGF2R, DIMT1, CNOT9, CSDE1, COPB1, PNPT1, NRF1, KRR1, PHF3, MYBBP1A, ARPC1B, CBR1, PDLIM5, RFC5, MYOF, EEF1E1, MBD1, DPF2, POLR2K, WTAP, PPP1R10, H1-10, PBRM1, SNRNP40, RAI14, MANF, ZC3H14, NELFCD, TPX2, SUGP2, DIDO1, SHOC2, CSTF2T, THOC6, PPP2R1A, RBM26, RBM12B, ECPAS, PUM1, KIF22, NIPBL, PLOD1, USP3, KNOP1, NOP2, CKAP5, UTRN, SF3B4, GTF3C3, POLR1A, LMF2, AIMP1, PIAS1, RCC1, MAGOH, EMC2, RTRAF, DDX46, NIFK, RHOF, MPG, ITPR3, TUBB4B, LIN7C, LARP1, CNOT12, SPOUT1, PACSIN3, RMDN3, NDUFV1, LEMD2, WDR18, PAWR, UBA1, MBD2, DHX15, FUBP3, CREB1, KMT2A, AP2S1, SAP30, CCAR2, LARP7, ENAH, SLC2A1, LSM6, DDX39A, CDC27, KDM2A, HLTF, SRP19, CSNK2B, LAS1L, RBM5, EXOSC9, LUC7L3, TSLIG3A, MED14, CLIC4, COPS3, NDUFA7, ZNF706, INTS4, FUBP1, APLP2, MED17, NSUN5, DIS3, QKI, PRP4K, SF3B3, GTPBP4, EXOC2, GTF3C5, TRA2A, ANLN, WDR1, NCOA5, USP7, CDK12, PPIG, EXOC6B, GTF2H4, PSMC4, PCNA, SACS, XRN1, EIF3K, DEK, DNAJC8, SNX9, CTCF, CCDC137, SMG8, NUDT21, C8orf33, INTS2, TEX10, PRKRA, EMG1, NOC3L, OGT, TUBGCP2, LRRC47, DMAP1, HNRNPH2, C1orf116, GTF3C2, TIA1, ERH, RPL14, BOD1L1, DNAJC10, PDLIM7, LSM2, SDAD1, OAS3, IGSF1, UBAP2, IMMT, RPL35A, WDR82, TUBA1C, NUP153, SP3, MKI67, MDN1, LBR, TRIR, EXOSC3, RNF20, NSD3, CNOT3, CELF1, ETF1, UFL1, SKIC3, NCBP1, NCAPG2, ACTN4, CTR9, HELLS, TRIM33, NDUFA2, TOR1AIP1, DNMT1, ZC3HAV1, CSNK2A2, INTS5, TEAD1, CCNK, RIOX2, SARNP, HMGN1, RAD21, NOC4L, PCID2, RPF2, YLPM1, MED24, HNF1B, RPA1, DNAJA1, DDX50, FBL, RPL36, PSMD2, TUBB, DHX37, CSTF3, NOP10, MMGT1, RCOR1, VEZF1, MED16, MAP4K4, DKC1, PSMB7, EHD4, AFG3L2, CWC15, MAP1S, GAR1, USP10, NUDT16L1, RPRD1B, MBNL1, NHP2, DAZAP1, DDX42, TRIP12, SRP54, TERF2, MED1, GNAS, NHERF2, DDX24, EPB41L2, ASCC3, DDX54, GTF3C4, VIRMA, SNRPB2, TUBB2B, PPIL4, PELP1, POLR1F, EP300, NSD2, SAMD1, EIF5, CDK5RAP3, BLM, EIF3F, RAB10, SOAT1, DDX18, SGF29, SMARCAD1, ANAPC7, SART3, CPSF6, EIF3J, GEMIN4, MCU, HMG20A, LSM4, UTP20, HNRNPK, GNAI3, TSR1, BAIAP2, PKP3, MOV10, NUP43, PRPF8

Column: Table_2.xlsx-OVCAR3_CYT_RO-Gene_names
Caption: Click here for additional data file
Genes (98): PDS5A, SCD, TOMM20, GLUL, MTA3, WDR55, PGM1, CCNA2, PLIN2, SLC16A3, TFDP1, QSOX1, ACOT1, SLC39A14, RBM3, CRTAP, ALDOC, MRPS9, YAP1, PNPT1, COL5A1, FAR1, BUD23, RAD51, MICU1, BSG, SULT1A1, EPHB3, EPHA4, RABL3, SLC2A1, ARV1, KDM5C, AFG2B, CYP51A1, PKP2, PYCR2, FADS2, ZC3HAV1, AARS2, PYROXD2, TXNDC9, DAP3, LDHA, PHIP, P4HA2, CEP97, BNIP3L, RAPGEF1, SLC25A32, PFKFB3, PLOD2, MRPS26, POLR2H, AP3S1, DEGS1, BCAR1, POFUT4, NDRG1, COL18A1, ANKZF1, HTRA2, SNTB2, CAPN6, LTBP1, TNFRSF10A, WNT11, RMDN3, OBSL1, PCNP, PLEKHA2, DMAC1, TACC2, ENDOG, PDK1, NEDD4, CTSL, POLRMT, HK2, P4HA1, PFKP, EGLN1, RPUSD4, ERO1A, NCOA4, STARD4, AK4, IREB2, CLASP1, TCAF1, MRPL10, IRF6, BLOC1S3, RAB8A, PGK1, USP11, ATG7, GYG1

Column: Table_2.xlsx-OVCAR3_NE_RO-Gene_names
Caption: Click here for additional data file
Genes (619): ASTE1, PUM1, IQGAP3, SHCBP1, DOCK7, TFB2M, CLINT1, CETN3, POLDIP2, SPINT2, ZBTB48, CENPM, ZNF292, EXOSC6, TIMMDC1, DDX23, ATP6V1A, RRP12, PATJ, SNRPE, METTL15, KMT2B, PPFIBP1, LAMB3, ISOC1, IMPDH2, MYH9, ICMT, HAX1, CENPF, PSMA4, ARL6IP5, BAP1, KAT6A, ACTB, MRPS30, PDE4DIP, NDUFAF4, SRSF9, CDCA7L, SLC25A22, DEPDC1B, SRP14, MUL1, ATP6V1D, DNAJA2, CYB5R1, EIF3B, ALDH7A1, CXXC1, EMC3, RACK1, MTIF2, GSK3B, ATP6V0A2, EPPK1, SCO2, CKMT1A, TTI1, BCAP31, ANXA11, RRM1, KIF22, MRPL53, EIF3M, CKAP2L, COLGALT1, FADS2, NUF2, PCBD1, PDCD4, ACOX1, ARF1, NSD2, SERPINH1, U2AF2, VKORC1L1, TUBB4A, DCP1A, PLPP6, SCO1, MRPS9, MRPL17, TXNL1, ATR, OCIAD1, KCTD3, CUL3, TASP1, CTSB, SNRNP40, MCM3AP, MTUS1, CNOT9, EIF4A2, EIF3E, MED27, PLEKHA6, BCCIP, GRB7, PLEKHG3, SMURF2, RCOR3, CTDSPL2, HSDL2, SKP2, BLMH, MYO10, DLST, IVD, SSR1, PAX6, ESRRA, SETX, SLC30A6, ZBTB40, ATF7IP, GTF2IRD1, BRD9, MRPL2, TMEM97, ANKZF1, STRN3, SELENOT, EHF, VPS13B, APC, DYNLT3, RPL7L1, VKORC1, ARL14EP, PHF6, C3orf38, CGGBP1, HYOU1, SENP3, SARNP, POP7, STIM1, HADH, NTHL1, ARHGAP10, APRT, MRPL12, DHCR7, JADE1, KIDINS220, ST7, AKAP8L, AAAS, ENDOG, SH2D4A, PRKAG1, APOBEC3C, NELFE, ELP3, RBM17, BCAP29, ZFP36L1, ESRP1, ATP13A1, KGD4, UXT, MRPS33, TMED3, ZNF460, DNAJC9, IMMT, POLA1, SCD, NAA15, ACADVL, PPFIA1, MLH1, MRPS35, ERGIC3, OTULINL, PTPN1, NCKIPSD, SRSF7, WRN, PARP2, SP110, CCNA2, TAP2, NME2, UQCRC2, CDCA2, RNF25, ING3, WWTR1, TOMM70, AFG2A, G6PD, TUBGCP4, NCAPG2, PRKAR2B, IDUA, RANBP6, MED18, WDR70, ERMP1, ASPH, COPS3, ZNRD2, BCKDHB, NR2C1, HIGD1A, THAP11, PLEC, KCNAB2, ACD, CHCHD6, KMT2A, ARHGEF11, MCM5, FANCI, UGT8, CAMK2D, DCDC2, ESCO2, ARNT, NAA30, STEEP1, SH3D19, NKTR, C17orf75, ARFRP1, NELFA, IPO4, QSOX1, CEP131, LIN54, HAUS5, TRA2B, HASPIN, MRPL4, CYTH3, SLC35B1, NOP9, NDUFA11, VWA8, SSX2IP, TAMM41, DERA, MELK, EIF4B, SDHA, USP54, GON4L, SF3B6, MED13L, ALYREF, RNF169, RAD51, AKT2, WDR18, PEPD, RBMS2, CPT1A, ATXN7L3, HIGD2A, RRM2, MRPL24, MPV17L2, R3HDM4, CCDC59, EIF4G1, HPS5, KPNB1, SLC4A7, CTNNAL1, EYA3, HOOK2, EMC8, RAB5B, CUTC, MRPL3, SPAG5, MCM2, THYN1, CENPV, LNPEP, RBPJ, TRPS1, DTD1, EML4, BRD4, FHDC1, POLE4, COL18A1, STRAP, GRSF1, USP39, RBM38, KRI1, DST, MAGT1, KDM6A, ZNF121, TERF1, BAZ1A, PEX5, CLK3, TUBGCP5, FANCD2, GLDC, SARS2, PLD3, VTI1A, SCEL, SUPT4H1, ZBTB21, POLR2C, LAMB1, RSBN1, NAB1, SLC25A12, PRKAR2A, TUBB, BCKDHA, VPS54, HMGB3, CTNNA2, NPHP4, KIF21A, MCRS1, PABPC4, IGF2BP2, ATAT1, JMJD6, CCDC47, COPS2, NR2F2, IFT172, MVP, TWF2, ADPGK, FOXK1, AP1G2, MRPS10, OLA1, BAG5, KIFBP, INTS11, RANBP1, CPSF4, EYA4, ACOT7, TANC1, KIF3B, ERAL1, SIN3B, EIF3L, SYNE2, MT-CO2, DNAJA3, MRPS5, ZNF277, ATP6V1B2, MRS2, VPS26A, BHLHE41, IST1, FKBP4, MAP2K3, GLT8D1, DBT, SAMD4B, ZBTB17, OPA1, TMX2, MCCC2, USO1, TMEM205, MRPS17, ATAD5, SMAD5, CAPNS1, CREB1, HAUS3, INPPL1, BLM, EDC3, MTARC1, DONSON, NEK4, IFT80, PDCD2L, KLF5, ABHD10, KIF11, MSI1, LMNB2, VAPA, CAPN5, CLASP1, AGPS, PIAS2, TIMM29, ACOT13, DNAJB6, DAP3, UBP1, ITPR3, UFC1, SMARCAD1, MIB2, PTCD1, HNRNPC, ROMO1, ATP6V1E1, DNTTIP1, MTG1, NAF1, PGK1, LAMB2, SNX18, TRIM29, TUBB3, MIX23, RING1, CCDC25, CNN2, ZMPSTE24, HTRA2, KDM2A, SEC22A, MCM3, MISP, RMI2, GCFC2, TARBP1, CDK2, PRIM1, KDM5B, DNM1L, NOA1, MRPS7, UPF1, ZBTB9, NXT1, UQCRC1, FASTKD2, HK2, UNC13B, AP3M1, NFRKB, NOP53, GALNT1, LRPPRC, NAB2, CENPI, MEAK7, GDI2, SLTM, OGDH, ANAPC2, TUBB4B, PRAME, OAT, MIDEAS, NCBP2, TSFM, KIF18B, MAGOH, SRSF11, CMTR1, TRANK1, SMG8, SETDB1, EHMT1, USP9X, TAF1C, MAN2A1, NOP2, NDUFA10, DYNC1I2, SCD5, HELLS, SEC23B, KIFAP3, HSD17B10, ADSL, ABCB6, SPC25, TONSL, U2AF1, DARS2, NDUFS6, EMSY, TARS2, AFG3L2, XPO5, UTP20, EHMT2, PFKP, MMP15, EIF3H, VPS35, DNAJB11, CAMSAP1, PRMT3, FAR1, TRAPPC6B, STX16, MYBL2, TEX10, NDUFAF1, MRPS27, TMEM201, NAA25, BRMS1L, TEAD2, BMP7, TNRC18, KDM3A, FIS1, MT-CO1, NF1, EDC4, MRPL46, HSP90B1, MBD1, SMARCC1, MTERF3, PSMC5, TROAP, ATAD2, ARF4, CORO2A, GORASP2, DHX9, CAVIN1, WWP1, SLU7, TAF5, SLIRP, FAM162A, POLA2, KIFC3, ECT2, NCAPH2, BAG2, CLASP2, PSMB6, ODF2, PAX8, ZMYM1, PMPCA, HSPD1, MTHFD2, GNAI2, FBXO28, HIP1, PAF1, ABRACL, AHDC1, MTCL2, MRPL44, PIGK, PLEKHA2, BEND3, HMGCR, TLK1, DNMT3B, PTRH1, MTAP, SACK1D, AGK, ADD1, ARHGDIA, H2AC21, NCAPD3, NDC80, PARK7, CLIP1, PSMC2, PNP, ESF1, LRRC59, PDIA5, PIGQ, LRRFIP2, RAB5C, C9orf78, ACAP2, ACAD9, PLOD2, PA2G4, PHF20, MAD2L1BP, EXO1, CHEK1, EXOSC4, DNAJC19, DAAM1, RAB11A, DOLPP1, UBLCP1, ASNSD1, TRAPPC1, PRR36, SON, NMI, NDFIP1, DHX33, SHPRH, DNAJA1, KDM4B, CTTNBP2NL, UQCRFS1, SCRIB, SAFB, QSER1, TCAF1, EIF3G, MDH2, PATZ1

Column: Table_2.xlsx-SKOV3_CYT_RO-Gene_names
Caption: Click here for additional data file
Genes (20): PNPLA2, TXNL4A, PLOD2, RBL1, LOXL2, P4HA1, CISD1, HK2, DPYD, STBD1, FTH1, FTL, NDRG1, APOL1, PFKFB3, SYNE2, SLC2A1, VLDLR, SRRT, RNASET2

Column: Table_2.xlsx-OVCAR3_SKOV3_STATIC-Gene_names
Caption: Click here for additional data file
Genes (1562): IPO4, GBA1, UTRN, TPD52L2, ASMTL, GNL3, PGD, CHP1, AGK, RAB5C, COPE, CIP2A, MSN, ZC3H15, AP1S1, PLCB4, MRPL46, CYB5R1, RPL11, PSMD12, LMAN2, SH3KBP1, PPP2R5E, NRBP1, ANAPC7, CHMP1A, MIF, C8orf33, DNAJC8, ARFGAP1, ERAP1, KPNA2, NUCB1, MATR3, PSMD13, ASPH, EBP, THUMPD1, PFN2, PLPBP, ALDH9A1, SOD2, EHD2, PSME2, TGFBI, CROCC, H6PD, RPL35A, NFYC, ANXA6, RFC1, CCT4, SARS2, MPG, XPO5, TXNDC12, CLIC1, RAB8B, SLC25A24, CAMK2G, SNRPD3, DLST, FAH, UBE2L3, SIRT5, COPS4, COX17, MYO1B, CTSD, DPM1, CKB, AARS2, XPO1, NASP, ADAM10, SPAG9, PHGDH, PRCP, HDHD5, SF3A2, STIM1, PWP1, MYDGF, BPNT2, IVD, AAMP, COL18A1, NPM3, BAG3, PPP1CB, EIF6, SCYL1, DPP3, PAXX, PPP2R5D, PDXK, DLG1, GNA11, DTD1, PSMC6, APLP2, LRRFIP1, CPPED1, UAP1, FHL1, PPIF, USP10, CSNK2B, ESRP1, TXNDC5, ITPK1, WDR77, TES, GFPT1, UBAP2, MRPS25, TCF25, BOLA2, TAGLN, S100A11, SDF2, PGRMC2, EIF2A, TMEM11, ITGB1, PGM1, AP2A2, FABP5, CD47, SNX9, RMDN3, TUBB2A, MCMBP, SUCLA2, RHOC, PREP, LRRC47, NUDCD1, DDOST, SART3, CMBL, LARS1, ALDH5A1, METAP2, LSM12, YWHAG, HM13, CANX, NAXE, VDAC2, PA2G4, YWHAB, SNRPA, FLYWCH2, IARS2, CPNE3, TMED2, SERPINH1, SDF4, DDRGK1, ANP32B, G6PD, SWAP70, EMD, CTTN, GSS, AKR1B1, PLS3, ACAA2, TSFM, MRPS34, HMGCS1, NOP56, PRDX6, PIH1D1, VPS4B, IGF2R, SPOCK2, LSR, NACA, MRPS18B, UBQLN2, EEF1A2, TSEN34, NECAP2, DNAJB1, GNA13, CHMP5, HMGN4, EIF4G1, MYOF, NIPSNAP2, TUBB, ACSL1, PM20D2, CRYZ, EHD1, DNASE2, DNAJB11, ACYP1, SMAD3, ELAC2, PTPRF, SLC39A14, LANCL1, TK1, CARM1, SLC27A3, SMC1A, NUTF2, GOT2, DYNC1LI2, ATP5PD, PSPH, PLS1, SYMPK, RAB11B, EZR, MAPKAPK3, SELENBP1, HTATIP2, KRT19, VPS45, TRIR, PSMD11, ALDH1B1, MAPRE1, PARK7, PAFAH1B2, SAMD1, ADPGK, CLPP, HLA-C, FNTA, CTBP2, CTSA, POLR2H, PRKAR2A, NFKB2, SGPL1, AP1M2, RAB8A, MAPK3, USP19, FKBP4, SNTB2, ARFGAP3, NUDT16, UQCRH, ITGA6, NUCKS1, MTR, PODXL, LRPPRC, SSB, MYO1E, MTMR1, SEC23IP, SCYL2, STIP1, COX6C, NLN, AIP, YTHDF2, BAX, NRDC, CLNS1A, P3H1, CNN2, HNRNPH2, RIDA, TMSB10, UMPS, SCAMP3, SEC14L2, PGRMC1, FLNA, PAWR, DPYSL2, CYC1, TPMT, ARIH1, MCM7, SLC25A13, FAHD1, CAPZA1, RER1, L1CAM, ESYT1, TIPRL, AP2B1, SUGT1, FAM120A, M6PR, SLK, USP9X, DYNC1I2, ARSA, CNDP2, ATOX1, PLCB3, NDUFA6, MTHFD1, RYR3, RBP1, AASDHPPT, SACM1L, NUCB2, SMS, CAMSAP2, TUBB6, TRIM23, NUDT5, PNP, GSDMD, DHRS4, CARS1, MRPS17, RBBP5, ALCAM, PARVA, MFN1, VPS25, ARHGEF1, PRDX2, HEBP1, LASP1, SAE1, TCEA1, SEC23B, FAF2, BID, ACTG1, HSPH1, FKBP1A, EEF1B2, PPA1, CLPTM1, STX4, EIF4G2, GRHL2, RTRAF, DNM2, PITPNA, YLPM1, CLDN3, TGM2, PPP2R2A, EIF4B, ECHDC1, MYG1, NCAPH, APOL2, GNB2, CTNNA1, PAFAH1B3, STX5, ADISSP, ALDOA, SLC3A2, ITGB5, WDR54, MAL2, BSG, PPP1R12A, PURA, PSME1, REEP5, SLC25A22, SPON1, PABPC4, LETM1, VTA1, FLNB, PLSCR1, ELOC, SH3GL1, EXOSC8, ARHGAP1, TAF15, ISYNA1, STAT6, SAR1A, NCKAP1, NHERF1, DFFA, GRB7, ARL2, PSMB8, EPHX2, TPP2, MAN2B1, SAAL1, ITCH, STAT1, RNPEP, AP2M1, MAP1S, PITHD1, STMN1, RPS5, CAV1, NOSIP, TXLNA, COA6, ACO2, GART, VPS37A, IQGAP1, SRM, AGFG1, DDX42, GSTK1, TRIP6, AK3, FGF2, OSBPL9, NIBAN2, SAMHD1, SNX4, EPB41L2, PYCR1, DHRS7, AKR1C2, TPD52L1, MAT2B, BAIAP2L1, SSBP1, CDH6, PFKM, PYGL, HSD17B4, NSUN2, EIF3F, EWSR1, COPS3, PSAT1, PDXDC1, STRN, GINS4, TPP1, DNAJA2, HSDL2, WDR12, CREG1, ETFB, TPR, UBR4, TXNRD2, SYAP1, SH3GLB2, CCT5, CDV3, EIF3J, NMT1, HSPA5, THOP1, SLC2A1, CORO1B, OGA, FKBP9, SARNP, ADSL, SAFB, MRPL55, POLR2K, PTGIS, PGLS, RBM8A, TMED9, ETF1, GCA, OCIAD1, TWF1, COPS2, BCL2L13, RDH11, CMPK1, NSFL1C, C8orf82, SMPDL3B, SUCLG2, PRKCI, PPIH, PPP2R1A, FTO, RAP1B, PCNA, GSK3B, SUPT4H1, CKAP5, NEK7, GNPNAT1, LMAN1, USP8, RAB7A, SRXN1, EPS8L1, FXR1, MTX1, HYOU1, CDK6, DPP9, CWF19L1, NDUFB10, DDX1, TAPBP, NAPG, SBDS, CST3, PSMD10, SF3B4, CD151, MCM5, HSPA4, ABHD11, CPNE2, SERPINB3, PPAN, SRPRB, RDX, ANXA1, BZW2, COX20, FSCN1, KPNA3, LAMC1, ATIC, MACF1, ACTR1B, CSE1L, IGFBP7, RRM2B, TARS1, CD9, LSM14A, LGALS1, RANBP3, TIMM44, FN3KRP, SERPINB1, CRKL, COX7A2L, HDGF, DCTN1, MRPL1, CAT, SERPINB6, RNMT, TBL1XR1, PFAS, FARSA, GSTM3, ALDOC, ELOB, GMFB, ARPC2, BCCIP, CCDC6, BIN1, PLP2, VDAC3, PITPNB, ADH5, IPO5, AKR1A1, RBM12, AARS1, C19orf33, SEPHS1, ARCN1, THRAP3, TBC1D9B, RAB6B, LONP1, HECTD1, UBE4B, MYO6, MYL6, PVR, AIF1L, DPP4, TSLIG3B, CDKN2A, ATP1A1, LAMA3, TXNRD1, IRF2BPL, GNG12, ACAT1, CALU, DHRS2, UBA5, DNAJA1, NDUFAF2, UROD, TMX2, MFN2, UGGT1, ARPC5L, YKT6, MAP2K2, ACADVL, PEPD, APPL2, HIGD1A, ACAD9, RABGAP1L, CSTB, ROCK2, RRM2, GALE, MFF, NDUFB5, RAB25, VDAC1, GPD2, C1QBP, EIF3K, TMBIM6, HSPE1, TXNDC17, ALDH18A1, PDLIM7, EPS8L2, RPN1, MAP2K1, STAM2, GLS, MGST3, RHOF, GALK1, PNPO, HOOK3, PPIB, LGALS3BP, USP5, CCDC51, BLVRB, PDAP1, SELENOT, SRSF7, HLA-A, TRMT10C, APPL1, CAPN5, MED15, PCYOX1, ECI1, THOC7, PCK2, TRIM28, TRIM25, EPRS1, UQCR10, GNAS, PPP6C, NUMB, VASP, PSMD7, WARS1, RBM34, TIGAR, DRG2, VCL, CBR3, TTC1, HMOX2, PSMA5, MANF, AXL, KLC4, APEH, SEC22B, HSPA9, PLEC, NTPCR, CAPS2, AIMP1, KGD4, ZYX, ACAA1, STAT3, SEMA4B, CIAO1, HUWE1, LDHB, PCTP, MGMT, PPFIBP1, PLOD2, OSTF1, ACBD3, TRAPPC5, SLC12A2, XPNPEP1, ESD, ARF6, GNE, PAIP1, AGRN, MUC16, ABRAXAS2, UBE2L6, UCHL5, AP1G1, GLOD4, VPS26A, ISOC2, ATL3, MDH2, PDCL3, EIF2B4, ERLIN2, UBE2O, PRAF2, GBE1, RPS17, LAMTOR2, PPID, UBA1, KRT18, RBM3, TMEM214, MCU, GNL1, SHTN1, ACLY, OXSR1, NAPRT, HID1, SHMT1, COL14A1, TRABD, EFHD1, FADS2, PSMB3, CBR1, EIF4A3, TPD52, MAGOH, CDA, RTN4, PPA2, ASNS, GSTT1, PLOD1, EIF2AK2, GGCT, VAMP8, LZTFL1, NDUFB4, UQCRB, TIAL1, STXBP3, GPX1, DNAJC11, AP3S1, S100A4, CTSZ, PSMD9, TMEM100, GTF3C4, DSG2, PPP1R7, COASY, C1orf116, DDI2, EHD4, FAM114A1, VPS29, SURF4, DARS1, RAB35, PCMT1, AKR7A2, EMC1, PPM1B, QKI, PDLIM1, RABGAP1, RAB23, KPNA6, SPINT2, LARP1, BAIAP2, MAPK14, MRPL39, SEC24D, MARCKSL1, UCHL1, STXBP2, KPNA4, SAMM50, UBA6, RNASET2, EPCAM, TSNAX, RRAS, LAMB1, FDFT1, PRPSAP1, P4HB, INTS11, CYFIP1, PSMC4, DNPH1, GOLIM4, DECR1, EEF1G, BLVRA, FHL2, PFDN6, PAK2, PIR, PLEKHG2, HSPD1, ARL3, CAPS, PSMC2, GTF2F2, PPIA, DLD, EEA1, FHL3, HACL2, SRP68, PDCD2L, AP1S2, ARHGDIA, KHSRP, NIBAN1, USP7, SCP2, COMT, NHLRC2, NCEH1, KIF13B, NUP43, UBXN1, EEF1E1, TIMM50, FERMT2, AK1, CLIC3, MRPL58, DDX39B, MOB1A, LRRC40, TPM4, HMGB3, MIX23, IFT25, PFKP, SAP30, MRPS22, EPPK1, FLII, RAP1GDS1, MTCH2, POLR1E, DLAT, PHB1, PPP6R3, ANXA11, PON2, PRDX5, GAPDH, CD44, CAP2, AP1M1, ABCF3, BROX, VIM, L2HGDH, AGPS, MEAK7, AKR1C3, PARP4, CSRP1, NAPA, OPA1, B2M, EIF4A1, TMEM256, PDCD4, CA2, SNAP23, RASA1, ANP32E, ILK, MRPL18, ARL1, DNAJC9, NIT1, SEC23A, CYCS, UFC1, STAU1, ECPAS, SMC2, FAM3C, ITM2B, GINS3, RNH1, AKT2, THEM6, PSMA4, CASP8, RAB34, USP14, TF, NNT, IVNS1ABP, XPO7, NPLOC4, GCLM, PPP4R1, PFDN4, FDXR, NIT2, MCM4, CNN3, NPC2, TMX3, DYNC1H1, EPHB2, CPD, AHNAK2, HDDC2, ASCC1, UBA3, CCT2, ARPC1A, ITGB4, CASP7, UBAP2L, UFD1, NIPSNAP1, RAB18, LAMP2, AIFM1, HLA-B, PTP4A2, SLC25A12, HEXIM1, POR, HEBP2, FUBP1, GRB2, GOT1, BCAM, SDSL, AP1B1, CYTH3, XRN2, RPA1, EIF3I, GSR, CAD, SDCBP, PMM2, TRHDE, CDK5RAP3, MYADM, GTF2I, SUMF2, PSMG1, IMPA2, NCAPD3, SH3BGRL3, TIA1, BANF1, XPOT, PRPF3, NARS1, SND1, GTF2E1, EIF3B, HNRNPUL1, NQO1, PGM2, RFC2, INTS4, PMPCA, COL4A1, PUM1, LACTB2, OXCT1, ACADM, COTL1, COX5B, CACYBP, AIMP2, TBC1D2, CISD1, PSMA3, PLOD3, MOV10, RPL19, PHB2, DPYSL3, GAA, EIF3G, HADHA, PDCD6, SLC16A3, RRAS2, UNC45A, STX7, MAP2K3, PLEKHF2, ANKS1A, PPM1F, IGF2BP3, APEX1, PPP1R14A, SCRN1, USP24, DBNL, PPAT, UBA2, TOMM70, PPCS, UBE2I, PSMC3, S100A10, CHORDC1, FBLN1, LAMC2, S100A7, GALNT3, PTK7, PRKCA, VARS1, SFXN1, EDF1, GDI2, DHFR, ARL6IP5, LRBA, PMVK, NENF, CPM, NT5C, ATP6V1G1, USO1, PYGB, EFHD2, VPS35, NHERF2, RNF114, SLC25A6, HDLBP, RRP8, RUVBL2, NNMT, RPL18, PSAP, PPP1R13L, HSD17B12, EIF3D, PFN1, PEA15, METTL13, S100A16, HADHB, CYB5R3, ATG5, BCAP31, NUBP2, PDCD5, SF1, SUB1, SMAP1, MCCC1, PFDN5, FASN, TP53I3, ANXA5, KANK2, ETFA, MAT2A, VAT1, IPO7, AHSA1, PLCG1, UBL5, ECE1, LBR, PCYT2, ATP6V1B2, MYLK, ATP5PO, BASP1, ERAP2, GSTO1, UBE2V1, GET3, TPM3, TSN, ECH1, HSPBP1, GMPR2, DARS2, CTNND1, PDCD10, RAD23A, TKFC, PSMD3, SNX6, ERGIC1, NCLN, CDK5, MCRIP1, GFUS, MEMO1, ME2, CFAP20, SNX3, PDP1, FH, LTA4H, MCM2, PRPF31, PCYT1A, CRTAP, ZC2HC1A, PDLIM5, VTI1B, GFM1, PSMA2, DRAP1, MRPS16, DIS3, UBE2H, ATP1B1, PTGR2, ATP2B1, ARHGAP17, PSMB6, LMCD1, PEBP1, SEC61G, EPHA2, LAMB3, TPI1, INTS9, ACTR1A, RPS21, PBK, MTHFD2, RAB13, ATP2A2, EGFR, LDLR, CTH, DDX3X, CALR, F3, SLC7A5, TUBB3, TKT, FN3K, RBM7, CRIP2, LRPAP1, MACROD1, AHNAK, DNAJC7, SRGAP1, ATP6V1E1, RARS1, UBE2M, RUVBL1, RIPK2, NUDC, FAM162A, UBE2S, BPNT1, INF2, ANP32A, VCAN, CCDC47, PLIN3, SLC34A2, ERP44, IDI1, FDPS, PHACTR4, TBCD, ATAD1, RHOT1, ZMPSTE24, SPTBN1, EIF3A, GBP1, PLAA, PRPF19, PTPN11, FSTL1, ITGA5, PSMB4, CPT2, RCN1, PDIA3, OCIAD2, BACC1, EPS15, NFKB1, IARS1, PGM3, HEXB, PPM1G, SQSTM1, TMEM43, P4HA1, PKM, CPOX, NCK1, MYH9, OGDH, PIK3R1, YWHAQ, CYB5B, CAB39, ADGRG1, SEC62, CHRAC1, OTUD4, PAK4, PRMT5, CCDC124, MARCKS, DRG1, ST14, PLEKHF1, HNRNPC, OSBPL11, TCAF1, MCM6, DAPK1, TM9SF3, HSPB1, PRDM15, PFDN2, YBX3, PGAM1, EIF5, RPP30, CAPN1, TBCA, LSM8, PTRH2, RPS6KA3, HNRNPU, SUPT5H, CLIC4, NAGA, CRIP1, CCT8, SRC, CTNNB1, HBA1, GNPDA1, KCTD21, PSMD1, CAPG, TUBA1C, ABCC1, RPS29, SCPEP1, OTUB1, RFC4, SFN, STOML2, PPIC, HACD3, DPP7, DCTD, RAC1, RIMOC1, ERBB2, LIG1, FTH1, SGSH, GSTP1, PRKAR1A, SGTA, GMPS, PSMD6, FECH, ARHGAP29, JUP, CAPN2, ARHGEF16, PSMB1, GADD45GIP1, DCAF7, CHMP4B, SRI, RPS6KA1, NEDD4L, UPK1B, SEC61A1, ASRGL1, COX6B1, RTCB, RSU1, DNM1L, KLHL14, ACACA, RAB3GAP2, REXO2, KPNA1, UPF1, DDX21, MVP, EIF3H, CBX3, SRP14, CSNK2A2, MRPL9, ERO1A, PBDC1, PDIA6, DDX17, SKP1, MDK, UQCRC1, PHPT1, PTGR1, TUFM, ANXA3, CDIPT, EVPL, CTSB, CORO1C, ETHE1, SMC4, CSDE1, MRPS27, SCARB2, LMNB2, GBF1, PSME3, TLN1, ACP3, IDH1, PSMD8, TATDN1, CLU, EIF3L, HERC4, P4HA2, ATP5MK, TIMM13, TRMT1, PLD3, MOCS3, HNRNPF, UGT1A6, LMF2, PITRM1, OAT, ACOX1, SEC24C, NCAM1, AGL, IPO8, BLMH, GPI, MAP1B, ATG16L1, FBLIM1, MCM3, DCUN1D1, STRAP, ARL8B, RPL23A, NXN, GOLM1, RAB21, SORD, CRABP2, NSDHL, ABHD14B, PRKCSH, SSR1, FBXO2, PRPS1, SYNGR2, NR2C2AP, HSPA8, NDRG3, VAV2, NUBP1, AKR1C1, GNB1, IGFBP2, PADI1, TPT1, PTGES2, DSG1, ALDH3A2, PMPCB, EIF4H, ALDH1A1, MBOAT7, RAC3, LSS, CPSF3, SAR1B, ARFIP2, TRIP11, LDHA, TOMM40, BRD3, DDX31, LGALS3, CPT1A, RAE1, PARD6B, COL12A1, CBX5, SRSF3, EIF3E, TNFAIP2, RGS10, MAVS, ISOC1, ATP6V1A, PPP1R1B, TRIM29, CES2, QPRT, RPRD1A, RANGAP1, PGM2L1, AAMDC, SPTLC1, MRPL16, RBPMS, CYP1B1, PRDX4, S100A8, WDR13, EXOC8, ADAR, YAP1, MGST1, SHMT2, NUCLEOLIN, LAGE3, JMJD6, ATG7, GATAD2B, EDC4, KYAT3, SPINT1, DTYMK, MTAP, COPB1, TMCC3, ADI1, IST1, KIF5B, SHOC2, RAB3GAP1, SLC7A1, CAP1, DLGAP5, PDIA4, PTMA, COL4A2, DAP3, HARS1, SERPINB9, HDAC7, IKBIP, AP2A1, GIPC1, GRPEL1, TTLL12, NQO2, PAK1, LPCAT1, NAP1L4, PRDX1, EIF4A2, LMNA, SLC25A5, DCPH1, GLB1, EIF3M, CRYAB, DCUN1D5, KIFBP, SCD5, SQOR, ANXA4, RBMX, NAE1, ATP2B4, GLA, GDA, HMBS, GSN, MAP7D1, NUP93, TOR1AIP1, DPCD, PSMG2, RIOX2, UBQLN4, CAVIN1, SLC25A11, SAMD4B, PANK4, GRWD1, NIF3L1, PPT1, CCT7, DDAH1, SNCG, MCCC2, LAMA5, DCXR, API5, GAPVD1, TMOD3, TAB1, ENDOG, CNBP, GGH, QNG1, VPS4A, VCPIP1, ECHS1, ASS1, TFG, SPR, RPRD1B, CBS, PPIL1, MYH14, GMDS, PRMT1, ENSA, CERS2, DUT, HINT1, CNP, P3H2, APMAP, CDK4, FEN1, HIBADH, ITGA3, UQCRC2, UFL1, ATG3
